Gene lists read by software from the paper's tables and supplementary files (Rummagene). Names were converted to human gene symbols, whatever the organism studied; row order is not kept.

Genes (15): JAM2, ADH6, SLC6A11, HMGCS2, STX4, PROS1, UGT2B7, PTPN1, G6PC1, C3, TERT, ALDH3B1, VEGFA, UGDH, PTGIS
Column: srep06347-s2.xls-Table_S14-Unnamed_71
Caption: Supplementary InformationSupplementary Tables S2-S27

Genes (15): PTGS1, FGG, JAM2, PGM1, SLC7A10, STXBP3, ALDH3B2, PNPLA4, C1QB, SPP1, EHHADH, UGP2, UGT2A1, GCK, SLC6A12
Column: srep06347-s2.xls-Table_S14-Unnamed_72
Caption: Supplementary InformationSupplementary Tables S2-S27

Genes (15): ITGA6, SLC11A1, FECH, UGT2B4, TF, PTPN6, RAP1A, PTGS2, CYP3A43, CFD, UBC, UGP2, COL9A1, ALDH1A3, GPI
Column: srep06347-s2.xls-Table_S14-Unnamed_73
Caption: Supplementary InformationSupplementary Tables S2-S27

Genes (15): C1QA, UGT2B7, COL11A2, CALM1, HDAC7, CYP4F11, TGFB1, SLC13A1, COL4A6, JAM2, PPARG, UGT2B17, RAP1B, ALDH3B1, UGT1A9
Column: srep06347-s2.xls-Table_S14-Unnamed_74
Caption: Supplementary InformationSupplementary Tables S2-S27

Genes (15): SLC14A1, TGFB2, CP, CALM2, C1R, TNC, PPARD, F11R, SHC1, CYP3A43, ALDH3B2, DHDH, UGT2B15, UGT2B10, SELL
Column: srep06347-s2.xls-Table_S14-Unnamed_75
Caption: Supplementary InformationSupplementary Tables S2-S27

Genes (14): CYP3A43, ITGA8, GSTO2, BCAR1, CYP4F12, SELP, SOS1, ACSL1, TGFB3, UGT2B17, AKT1, SLC16A1, C1QC, CALM3
Column: srep06347-s2.xls-Table_S14-Unnamed_76
Caption: Supplementary InformationSupplementary Tables S2-S27

Genes (13): NCOA2, CFI, TBXAS1, SCD5, GGCT, UGT1A9, LEFTY2, SPP1, UGT2B10, NPNT, CSF1, SLC18A1, SLC25A11
Column: srep06347-s2.xls-Table_S14-Unnamed_77
Caption: Supplementary InformationSupplementary Tables S2-S27

Genes (11): SRC, UGT2B7, SLC18A2, ACOX1, GSTO2, SLC25A12, SHC1, THBS1, SERPING1, NAT1, COL14A1
Column: srep06347-s2.xls-Table_S14-Unnamed_78
Caption: Supplementary InformationSupplementary Tables S2-S27

Genes (12): ACSL3, SLC3A2, TIMP1, PAPSS2, SLC22A1, BSG, FBP2, UGT2B10, UGT2B4, COL3A1, ACSS1, MASP2
Column: srep06347-s2.xls-Table_S14-Unnamed_79
Caption: Supplementary InformationSupplementary Tables S2-S27

Genes (11): CYP4F2, TLN1, GYG2, UGT2B7, SLC22A3, UGT2B17, FN1, PAPSS1, ACSL4, THBD, SYK
Column: srep06347-s2.xls-Table_S14-Unnamed_80
Caption: Supplementary InformationSupplementary Tables S2-S27

Genes (8): SLC22A2, GSTO1, ILK, SERPING1, CYP7B1, UGT2B4, THBS1, UGT2B15
Column: srep06347-s2.xls-Table_S14-Unnamed_81
Caption: Supplementary InformationSupplementary Tables S2-S27

Genes (5): TLN1, KDR, UGT2B17, TMSB4X, SLC22A4
Column: srep06347-s2.xls-Table_S14-Unnamed_82
Caption: Supplementary InformationSupplementary Tables S2-S27

Genes (6): TUBA4A, SLC22A5, UGT2B15, VCAM1, COL12A1, SLC16A1
Column: srep06347-s2.xls-Table_S14-Unnamed_83
Caption: Supplementary InformationSupplementary Tables S2-S27

Genes (5): COL4A4, SLC30A1, SPN, VWF, VCL
Column: srep06347-s2.xls-Table_S14-Unnamed_85
Caption: Supplementary InformationSupplementary Tables S2-S27

Genes (5): VEGFA, SLC30A2, JAM3, VCL, SRC
Column: srep06347-s2.xls-Table_S14-Unnamed_86
Caption: Supplementary InformationSupplementary Tables S2-S27

Genes (44): ATR, ERBB4, BCL2L11, FRAT1, MTHFD2, DNA2, JUN, MLH3, GSK3B, PSMD14, TUBA1B, STAG1, SH2B3, CISH, AP2M1, CHEK2, RAD54L, CCNO, DHFR, AGO3, AMD1, YWHAQ, PPP1CC, CENPE, DLAT, ACO1, PPP2CA, FANCA, CDK4, GLUD2, CDK7, ABI2, HUS1, KIF20A, PHGDH, HIBADH, POLD3, CCND1, TUBB3, E2F1, CDK2, FOXM1, PALB2, ACTR1A
Column: srep06347-s2.xls-Table_S25-Unnamed_12
Caption: Supplementary InformationSupplementary Tables S2-S27

Genes (48): GLS2, CDK6, E2F1, GAS1, POLD1, DBF4, DYNLL2, GFPT2, PSMD14, CSH1, PAOX, NPAS2, AP2S1, AKAP9, AGO4, ANAPC10, FANCC, WASF2, MNAT1, GART, CDK4, TUBB3, UBE2T, DBT, MYT1, SH2B2, GLYCTK, HRAS, TFDP1, ROCK2, DLD, RUVBL2, KIF2C, TUBB4A, XRCC3, CHEK2, NDC80, POLE4, DNA2, POLD3, SMARCB1, LIN54, SRM, GIT1, AMER1, TREX1, PSMA8, KIF23
Column: srep06347-s2.xls-Table_S25-Unnamed_13
Caption: Supplementary InformationSupplementary Tables S2-S27

Genes (51): RAD51B, FYN, PSMD14, CDKN1A, DYRK1A, KLC3, CDK7, PSME4, ADI1, POLE3, WASL, CENPA, FBXO5, IL6R, ARHGEF7, TNRC6B, PLK1, CHEK1, BRCA2, MLH1, DBF4, MTHFD2, TUBB4B, CDK2, TFDP1, FANCD2, DKC1, TGFB2, E2F1, ORC6, CLTA, GSK3B, NCAPH, CENPF, AMD1, UBE2C, DLD, SLC16A8, PER2, AGXT2, CDC25C, TYMS, GLS, FEN1, SH2B1, CHEK2, CSNK1A1, ANAPC10, TUBB4A, MAPK8, DICER1
Column: srep06347-s2.xls-Table_S25-Unnamed_14
Caption: Supplementary InformationSupplementary Tables S2-S27

Genes (52): FBXW11, CSNK1E, GRHPR, MRE11, GLUD1, GH1, AHCY, CDKN1B, TUBB4B, CPS1, CHEK2, CDKN2A, ACTA1, UBE2C, POLA2, HUS1, CDKN1A, EP300, CLTC, PSMA8, FANCE, RBP2, POLD2, ERBB3, PRIM1, AKT1, HIBCH, KIFAP3, FTCD, CTNNB1, PFDN6, CDK2, NBN, LDHA, DICER1, CENPC, AGO1, DNA2, FBXO5, SGO1, CDK7, CKAP5, SMUG1, CDC25C, GRB2, GOT1, SP1, ORC6, ORC3, E2F1, E2F2, WEE1
Column: srep06347-s2.xls-Table_S25-Unnamed_15
Caption: Supplementary InformationSupplementary Tables S2-S27

Genes (53): KIT, MCM7, CDKN1A, FEN1, CCT7, STMN1, ORC1, DNMT1, RAD52, POLA2, PSMA8, E2F3, TDRD7, PLK1, STAT3, AP2A1, LDHB, PSMA1, ALDH1L1, FRAT2, FANCB, AGO1, APEX1, ACAD8, ORC3, E2F4, GLUL, LIG1, PIR, TUBB4A, GLS2, ORC6, KIF4A, MTAP, TIMELESS, GH2, BBC3, CDKN1B, RFC1, RAD17, SPC24, E2F1, CS, AGO2, RPA2, BRCA1, CCNE1, PSME4, CDKN2A, PRIM2, NUDC, XPO1, POLD3
Column: srep06347-s2.xls-Table_S25-Unnamed_16
Caption: Supplementary InformationSupplementary Tables S2-S27

Genes (53): LCK, CCT4, PSMA8, PSMA2, GHR, ORC3, BMAL1, BUB1B, WASF1, FBXO5, CDKN2A, SDS, HAO1, HUS1, AURKC, AP2A2, MCM2, CCNA2, DBF4, DROSHA, PDHA1, FANCL, PSME4, BRCA1, AGO2, CHEK1, CDK4, CDKN1A, APC, MYC, ABAT, FANCF, STAG2, LIG1, MSH2, PPP2R1A, IL6ST, KIF26A, E2F2, ODC1, MTHFS, HSD17B10, GOT1, CDC26, POLA2, NBN, RPA4, E2F5, PCNA, CDKN1B, RAD51D, POLD4, TUBB4B
Column: srep06347-s2.xls-Table_S25-Unnamed_17
Caption: Supplementary InformationSupplementary Tables S2-S27

Genes (56): FANCG, TNRC6A, PMAIP1, POLD3, PSMA3, TUBGCP3, ANAPC2, CKS1B, LYN, MYLK, BIRC5, KIF4B, MPG, FANCM, POLR2A, TRDMT1, LIG1, LIN9, WEE1, RAF1, LIG3, DNA2, KIF2C, RPA2, APIP, CDC26, RELA, AP2B1, BHLHE40, XRCC2, MCM2, CCT2, HUS1, ORC6, RFC4, PDHB, ARPC4, CCNA1, NFATC3, MDH2, E2F3, PPP2CA, MTFMT, RB1, POLA1, IRS1, CDK1, CDKN2B, PPP2R3B, ACADSB, RFC3, MCM3, FBXW11, ADSS2, BRCA1, GOT2
Column: srep06347-s2.xls-Table_S25-Unnamed_18
Caption: Supplementary InformationSupplementary Tables S2-S27

Genes (56): MCM2, RRM2, DCTN2, KIF2A, CLSPN, SHC1, HDAC1, CKS1B, ANAPC4, CDKN2C, PSME4, BRCA2, SMC2, ZWINT, RFC2, POLD4, CDKN1B, RAN, MUTYH, PSMA4, TGFB2, PPP2CB, ZBTB32, JAK2, CCT8, FBXO5, POLD1, MCM4, CHEK1, CCNB1, JUN, PDK1, SMOX, KITLG, FEN1, DNMT3A, RACGAP1, PPP3R1, MPG, ADSL, IVD, PSMA7, MCM3, RFC5, DROSHA, MDM2, POLR2B, DHFR, ORC3, FBXW11, RAD9A, PCNA, AMT, GPT, MDH1, DNM1
Column: srep06347-s2.xls-Table_S25-Unnamed_19
Caption: Supplementary InformationSupplementary Tables S2-S27

Genes (54): ORC1, FAAP100, MCM3, RHOA, ORC6, EP300, ADI1, DHFR, MCM5, ACAT1, E2F1, TUBA3D, CETN2, CDKN2D, PRKCA, MCM4, PDK2, PPP2R1A, DNM2, UBE2T, ANAPC2, AURKB, CCNH, CDC6, BLM, MAPK8, CRY2, POLA1, MCM2, POLR2A, POLR2C, NTHL1, MSH3, FANCE, CDK1, ARPC5, PSME4, DNMT3B, PSMA8, MTHFD2L, MUTYH, ANAPC5, PMF1, BRD2, LYN, MDM2, POLD2, GLUD1, RPA1, CDKN1A, KIF2A, PSMA5, CCNA1, PSAT1
Column: srep06347-s2.xls-Table_S25-Unnamed_20
Caption: Supplementary InformationSupplementary Tables S2-S27

Genes (57): BGLAP, PKMYT1, BIRC5, PDK3, ENOPH1, ALDH6A1, CDK1, PGP, EGFR, MYBL2, PTPN6, LDHC, DPYSL2, GLS, PPP2R1A, CDKN2B, KIF3C, PPP2R1B, ATRIP, MCM3, NR1D1, ANAPC7, TFDP1, MCM5, ARPC1A, OGG1, MCM6, CCT5, NDEL1, PRIM1, BRCA1, PSMA6, POLD1, EME1, DHFR, ATM, POLR2B, POLD4, MCM4, ASNS, ORC6, DNA2, CKS1B, PLK4, ORC3, NTHL1, ORC2, POLR2D, TP53, CHEK1, CCNE1, MAPK1, ABL1, SPC24, ANAPC4, POLA1, BAD
Column: srep06347-s2.xls-Table_S25-Unnamed_21
Caption: Supplementary InformationSupplementary Tables S2-S27

Genes (54): KIF4A, TK2, KIF5A, CDKN2D, AUH, POLD2, MCM5, PMS2, WDR5, ACTR2, MAD2L1, FANCG, PSMA7, SGO2, PAK1, BCL2, MCM4, ERCC6L, ORC4, EP300, OAT, RPA3, CREBBP, PDK4, IL4I1, ANAPC11, RAD17, ATR, KIF2C, OGG1, PPP2R5A, CCNB2, CDKN1A, PRIM2, RPA1, POLR2C, FEN1, MCM6, SHMT1, POLR2E, ASL, TGFB1, SDCCAG8, CDK1, E2F1, SAT1, POLA2, MCM7, MTHFD1L, PCNA, TUBB2B, ORC3, MAP2K1, MAPK3
Column: srep06347-s2.xls-Table_S25-Unnamed_22
Caption: Supplementary InformationSupplementary Tables S2-S27

Genes (53): MTHFD1, CCND1, SMS, LIN37, MTHFD1L, RAD51, POLB, POLR2F, RPA4, CRY1, PCNA, PSME4, MCCC1, IL4I1, POLD4, RPS6KA6, FANCD2, POLE, CCNA1, NUCLEOLIN, ORC5, FANCL, BID, POLD3, MCM5, SOS1, CBX4, KIF5B, TP53, PRL, POLR2D, TUBGCP2, PPP2R5B, AKT1, PLK1, PDP1, POLA2, TYMS, MCM6, TGFB3, SGO1, ANAPC5, MCM7, E2F2, ACTR3, RFC4, CDKN2D, CDK1, FAAP24, PSPH, PSMB1, PFDN1, ESR1
Column: srep06347-s2.xls-Table_S25-Unnamed_23
Caption: Supplementary InformationSupplementary Tables S2-S27

Genes (58): POLD3, RAD9A, MTHFD1, PDPR, RFC5, CDC34, FANCM, POLB, CBX5, CNTRL, PFDN2, HAO2, SRM, PSMB2, POLR2E, RPA1, GADD45A, KLC1, PRLR, GPT, TFDP1, BCAT1, MCM6, RNASEH2B, LDHB, ORC1, POLE2, MCM2, HUS1, RFC2, LIG1, SKA1, PIK3CA, CDKN2B, CDC25A, CDT1, LAMA4, TPX2, ORC6, FBXO5, MCM7, PPP2R5C, CLSPN, SRC, CEBPA, PCNA, ARPC1B, E2F3, RBBP4, POLD1, ANAPC7, TCP1, PSMA1, GINS2, CCND1, KIF4B, POLR2G, PYCR1
Column: srep06347-s2.xls-Table_S25-Unnamed_24
Caption: Supplementary InformationSupplementary Tables S2-S27

Genes (55): MTR, RAD50, PPP2R3B, CDK4, E2F4, MCM3, AFMID, RBL1, YES1, CDC45, POLD1, RFC5, MCM7, PDP2, KIF11, CDK6, POLA1, RPS27A, ATM, POLR2F, MAPRE1, GFPT1, CARM1, WRAP53, ORC3, PSMB3, ANAPC11, PTPN1, RPA2, MCM2, NUDC, PFDN4, TP53, POLR2H, ALDH18A1, POLD2, CENPA, ORC2, CDK2, PPP2R5D, CDC25B, ARPC3, BCAT2, CEP43, CCT3, RAD1, ENOPH1, CLOCK, RFC3, L1CAM, FANCD2, CDCA8, DLGAP5, PSMA2, AGMAT
Column: srep06347-s2.xls-Table_S25-Unnamed_25
Caption: Supplementary InformationSupplementary Tables S2-S27

Genes (53): RFC4, PTPN6, BHMT, ORC4, BCKDHA, TUBA4A, AURKA, KIFC1, CREBBP, POLA2, POLR2I, PSMA3, CEP250, SPI1, MDM2, NONO, RBL2, TACC1, CDKN2C, GPT2, RAD51, RPA4, HYI, MRI1, ATIC, POLD4, GRIP1, CDC25C, MSN, PSMB4, PFDN5, TOPBP1, CCNA1, POLR2G, PRIM1, PPP2R5E, E2F5, RPA1, ORC1, YWHAB, ATR, PPP2CA, POLD2, MCM4, SOCS1, MCM3, CDK4, POLD1, PLK1, RPA3, CLASP1, PCNA, NCKAP1
Column: srep06347-s2.xls-Table_S25-Unnamed_26
Caption: Supplementary InformationSupplementary Tables S2-S27

Genes (54): ORC5, BCKDHB, RFC5, MCM5, DDO, GPT2, SLC16A1, PER1, TUBA3C, PSMA1, ITGB3BP, PPP2R3B, PSMA4, POLR2H, PRIM2, ATRIP, GADD45A, DYNLL1, ORC2, VIM, ACO2, KIF22, PPP2R5D, PSMB5, POLR2J, TP73, PPP2CB, POLD2, LIG1, MTHFR, ACTB, RPA2, WASF3, CCNE1, YWHAZ, AXIN1, CCNB2, CBL, MCM4, MAPK1, GOT2, TDG, MSH6, ATM, RPA4, CDK7, STAT1, MAX, POLD4, ABL1, TBP, DCTN3, ODF2, GRB2
Column: srep06347-s2.xls-Table_S25-Unnamed_27
Caption: Supplementary InformationSupplementary Tables S2-S27

Genes (51): MCCC2, STAT3, MAX, OAZ1, PSMA5, SHMT2, BSG, RNASEH1, MNAT1, NHP2, RAD50, RB1, MCM5, FANCG, SHTN1, POLA1, ATR, TDG, ADSS1, BMF, RPA3, KIF15, TUBGCP5, PSMB6, POLR2I, MAPK3, RPA4, CDK1, CDO1, TFDP1, PPP2R1A, CENPI, MCM6, RPA1, ORC4, MBD4, TUBB2A, MCM2, POLR2K, ARPC2, CDC25A, PRIM1, SOCS6, ATF2, PSMA2, RAD51, SMARCAL1, SKP2, DES, CDC25B, KYAT1
Column: srep06347-s2.xls-Table_S25-Unnamed_28
Caption: Supplementary InformationSupplementary Tables S2-S27

Genes (47): ORC5, PIK3CG, TACC3, PPP2R1B, PLK1, XRCC1, RDX, RUNX2, MCM7, CDC6, POLD4, POLD3, AHCTF1, MCM3, PRIM2, RAC1, BRCA1, POLR2L, POLE, MCM10, RAD51C, RPA2, MCM2, CCNA2, PSMB7, PSMA6, APIP, NFKB1, FANCF, KLHL9, SKP2, POLR2J, RAD9A, RBL1, MCM6, TUBA1A, PSMA3, NEDD1, FANCC, RNASEH2C, TCP1, PDHX, FBXO5, CDKN2A, ACY3, KIF9, STAT5A
Column: srep06347-s2.xls-Table_S25-Unnamed_29
Caption: Supplementary InformationSupplementary Tables S2-S27

Genes (47): PPP2CA, MCM7, BRCA2, MCM3, RPA3, GAD1, NFKBIA, GOLGA2, PSMB8, ATR, RFC2, CSNK1D, NTRK1, MCM4, SLC16A3, PSMA1, GMNN, RAD1, GOT1, POLE2, POLD4, RPS6KA1, MBD4, PIK3R1, CCNA1, PRKACA, RAD50, STAT5B, KLC2, DGCR8, NSL1, TP53, PSMA7, CHEK1, BIRC5, MRE11, POLR2K, TUBB1, CCND2, CCT3, RACGAP1, RPA2, PRIM1, SMARCA4, CDC25A, PSMA4, ORC1
Column: srep06347-s2.xls-Table_S25-Unnamed_30
Caption: Supplementary InformationSupplementary Tables S2-S27

Genes (42): CCNE1, CDK6, RPS6KA2, PSMA1, ATM, XRCC1, PPP2CB, FANCC, MCM5, TUBA4A, GAD2, RAD9A, BIRC5, IL6, PSMA5, BRCA2, RFC3, ADAM17, XPO5, POLR2L, POLE2, AURKA, PSMB9, PSMB1, LDHAL6B, MCM10, KIF18A, PSMA2, RPA1, TUBB6, NFKBIA, PRIM2, RBBP8, CCNB1, NCK1, MAPK14, PCNA, ORC2, CSNK1E, ORC1, RFC2, MCM4
Column: srep06347-s2.xls-Table_S25-Unnamed_31
Caption: Supplementary InformationSupplementary Tables S2-S27

Genes (44): TFDP1, PPP2R1A, RPS6KA3, PRIM1, TUBA3C, FANCD2, TUBA1C, RFC4, PSMA3, ORC4, GOT2, SKA2, CCNE1, SOCS1, MCM3, RFC3, CCNE2, ORC2, RAN, PSMA2, SOS1, UBA52, POLD1, TIMELESS, PSMB2, SSBP1, MCM6, DHFR, RAD1, RAD17, NDC80, PSMB10, GADD45A, PSMA6, KIF2B, MCM5, CDC25B, TAT, YWHAH, RB1, MRE11, DGCR8, DCTN1, INCENP
Column: srep06347-s2.xls-Table_S25-Unnamed_32
Caption: Supplementary InformationSupplementary Tables S2-S27

Genes (40): IRS2, POLD2, AHCYL1, PSMB3, MAPK1, PSMA3, CKS1B, RFC4, XPO5, CCNB1, CCT6A, PSMA7, USP1, TUBB2A, DNMT1, NUP43, ORC4, CCNH, SH3GL2, MCM6, RRM2, RFC2, PPP2R1B, RFC5, CDC25B, CDC25A, ORC5, KLC4, AGXT, PRIM2, BRCA2, KIF20A, PSMC1, MCM7, LIN52, PLK1, PSMA4, RPA4, DYNC1H1, RAD9A
Column: srep06347-s2.xls-Table_S25-Unnamed_33
Caption: Supplementary InformationSupplementary Tables S2-S27

Genes (37): MUS81, SRC, MCM5, PALB2, MNAT1, RFC5, RFC3, INCENP, ATM, CCND3, PSMA5, FZR1, PSMB1, TNRC6C, TARBP2, RAD17, EXO1, PPP2R2A, SOCS2, VBP1, GMNN, PRKDC, CKM, PSMB4, MTAP, NSUN2, PSMC2, ORC5, DHFR, KIF3B, MCM7, DYNC1I2, PSMA4, CDK1, AURKB, GLUL, RPA1
Column: srep06347-s2.xls-Table_S25-Unnamed_34
Caption: Supplementary InformationSupplementary Tables S2-S27

Genes (34): MAT2B, YWHAB, NIT2, FAAP100, CDC6, SOCS3, PSMB5, POLA2, XRCC3, TOP3A, RB1, RAN, MNAT1, PSMA5, KIF23, AURKA, TFDP1, ATR, RPA1, TUBA1A, H2BC1, CTBP1, PSMC3, POLA1, PSMA6, PCNA, EZR, NCAPD2, E2F1, RPA2, RFC4, PSMB2, RFC2, RPS6KA1
Column: srep06347-s2.xls-Table_S25-Unnamed_35
Caption: Supplementary InformationSupplementary Tables S2-S27

Genes (32): PSMC4, POLE, RBL1, PSMB6, RPA3, TK2, CENPA, TOPBP1, PSMB3, CDC25A, KIF2A, PSMA7, GINS2, E2F3, RAD54B, HDAC1, LDHA, RPA2, RFC5, PPP1CB, RASA1, ATF7, PSMA6, FAAP24, MYC, CCNA2, NUMB, GOT1, FANCE, MCM7, RFC3, TUBB1
Column: srep06347-s2.xls-Table_S25-Unnamed_36
Caption: Supplementary InformationSupplementary Tables S2-S27

Genes (30): POLD1, RASA1, TYMS, PSMA7, E2F2, RPS6KA4, PPP2CA, SMAD3, RBL2, TERT, FANCI, NBN, PSMB1, CENPB, RPA1, ALDH4A1, CENPP, PSMB4, POLE2, KLHL13, POLA1, TUBB6, TARBP2, RFC4, TUBB, PSMB7, RPA3, PSMC5, ORC1, MTR
Column: srep06347-s2.xls-Table_S25-Unnamed_37
Caption: Supplementary InformationSupplementary Tables S2-S27

Genes (30): ORC2, PPP2R2B, POLD2, CDT1, PSMC6, CDC45, TUBA1C, PSMB8, PSMB2, CAD, SMAD4, PAX3, RUVBL1, BUB1, POLD1, MAD2L1, KIZ, RFC5, CBS, RPS6KA5, CDK4, MDM2, CEP164, MCM10, PSMB5, PSMB1, RPA2, CCND1, TOP3B, FANCF
Column: srep06347-s2.xls-Table_S25-Unnamed_38
Caption: Supplementary InformationSupplementary Tables S2-S27

Genes (29): CCT6A, RPA1, MAT1A, POLD2, PAFAH1B1, CDC45, RNASEH2A, MAPRE1, PRIM1, GINS4, MITF, ALDH5A1, NDC80, PSMB3, CPEB1, RPS27A, CDC7, ORC4, CDK2, CCNE1, PSMB9, PSMD1, INCENP, RPA3, MMP2, SSBP1, PSMB2, FAN1, PSMB6
Column: srep06347-s2.xls-Table_S25-Unnamed_39
Caption: Supplementary InformationSupplementary Tables S2-S27

Genes (23): CDC45, PSMB4, PSMB10, SMC4, POLE, ORC5, RPA2, MCM8, TOP3A, AJUBA, PSMB7, TUBG1, FOS, AHCYL2, NINL, ASS1, UBTF, PRIM2, PSMB3, PSMD2, SKP1, RAD51, PLK1
Column: srep06347-s2.xls-Table_S25-Unnamed_40
Caption: Supplementary InformationSupplementary Tables S2-S27

Genes (24): POLE2, RB1, PCNA, FANCA, PSMA1, MET, PSMB8, RPA3, TP53, ATR, SKP2, MCM8, PSMB5, CCNA1, RFC1, PSMB4, ERCC6L, NCAPG, ASNS, PSMC1, GINS1, CENPU, PSMD3, CTH
Column: srep06347-s2.xls-Table_S25-Unnamed_41
Caption: Supplementary InformationSupplementary Tables S2-S27

Genes (24): SPDL1, CCNB1, TFDP1, CHEK2, FANCB, CDC6, PRIM1, PSMB6, SUV39H1, PSMB9, RAD1, RFC3, ECT2, AURKAIP1, PPAT, PSMB5, PSMA2, POLA1, PSMC2, PSMD4, AURKB, MAT2A, CLASP1, GINS2
Column: srep06347-s2.xls-Table_S25-Unnamed_42
Caption: Supplementary InformationSupplementary Tables S2-S27

Genes (22): PSMB7, PPP1CC, PSMB10, POLE, PSMB6, PSMC3, SFTPD, RAD1, CCNE1, TPT1, CCNB1, POLA1, RFC2, RFC4, PSMD5, TUBG2, CDC7, MPST, ASPA, PRIM2, PSMA3, KIF20A
Column: srep06347-s2.xls-Table_S25-Unnamed_43
Caption: Supplementary InformationSupplementary Tables S2-S27

Genes (21): PSMC1, POLE2, BRCA2, LDHAL6A, WEE1, CDK1, ESR1, PSMD7, HSP90AA1, PSMA1, PSMB8, PSMA4, TACC1, ZWILCH, PSMB7, CDC45, MAPK11, MCM2, POLD1, PSMC4, ATM
Column: srep06347-s2.xls-Table_S25-Unnamed_44
Caption: Supplementary InformationSupplementary Tables S2-S27

Genes (22): DNMT3L, PSMA2, CDCA8, NINL, UBA52, PSMC5, CHEK1, PSMA5, MNAT1, POLD2, PSMC2, ATRIP, MAP2K1, BRIP1, PSMB8, PSMD8, FEN1, CCND3, PSMB9, PPP2R5D, PPP2CA, CDC6
Column: srep06347-s2.xls-Table_S25-Unnamed_45
Caption: Supplementary InformationSupplementary Tables S2-S27

Genes (21): PSMD9, LIG1, PSMA6, MCM8, PSMB9, POLE, CCNA2, PEBP1, PSMB10, PSMC6, SKP2, PSMC3, CUL1, PPP2CA, PPP2CB, RFC4, PSMA3, ONECUT1, PPP1R12A, WEE1, CDC25A
Column: srep06347-s2.xls-Table_S25-Unnamed_46
Caption: Supplementary InformationSupplementary Tables S2-S27

Genes (20): CDC6, PSMD1, PSMC1, H2AX, PSMC4, PPP2CB, NEK2, CENPA, SSBP1, POLE2, PPP2R1A, CCND2, SGO1, PSMA7, PSMA4, PSMB10, PSMD10, RBBP4, PPP2CA, CDC7
Column: srep06347-s2.xls-Table_S25-Unnamed_47
Caption: Supplementary InformationSupplementary Tables S2-S27

Genes (20): PPP2R1B, TIPIN, ELF1, RAD50, CDC25A, PSMA5, PAK1, PSMD2, NUMA1, CCND3, PSMD11, PSMC2, EVI5, PRIM1, CDK2, PSMC5, CENPQ, PSMC1, CDC45, PSMB1
Column: srep06347-s2.xls-Table_S25-Unnamed_48
Caption: Supplementary InformationSupplementary Tables S2-S27

Genes (20): PSMC3, CCNH, ATR, MCM10, PRIM2, PSMC2, RFC2, PPP2R1A, ABL1, PSMA6, ATRIP, GSK3A, PSMD3, CDC25C, PSMC6, CUL3, CDC20, PSMB2, PSMD12, PAFAH1B1
Column: srep06347-s2.xls-Table_S25-Unnamed_49
Caption: Supplementary InformationSupplementary Tables S2-S27

Genes (18): PSMA1, PSMD1, PSMD4, PRIM1, PCM1, ETV5, MCM8, PSMB3, BORA, PSMC4, EP300, RPA1, PSMD13, CEP164, PSMC3, PSMA7, PPP2R1B, NPM1
Column: srep06347-s2.xls-Table_S25-Unnamed_50
Caption: Supplementary InformationSupplementary Tables S2-S27

Genes (16): PSMB1, CCNB1, PRIM2, PSMC5, PSMB4, TGFA, PCNT, PSMC4, PSMD2, PSMD5, NBN, TPX2, PPP2R5A, PSMA2, PSME1, HDAC3
Column: srep06347-s2.xls-Table_S25-Unnamed_51
Caption: Supplementary InformationSupplementary Tables S2-S27

Genes (15): GORASP1, PPP2R5B, BLM, PSMA1, PSMA3, CCNB2, PSMB5, PSMD7, PSMC5, PSMC6, PSMB2, CDKN2A, PSMD3, PLK1, PSME2
Column: srep06347-s2.xls-Table_S25-Unnamed_52
Caption: Supplementary InformationSupplementary Tables S2-S27

Genes (15): CEP192, PSMA4, PSMB6, PSMD1, PSMB3, STAG2, PSMD8, CDK1, RFC5, PSMC6, RPS27A, PSMD4, PSMA2, CCNA2, PPP2R5C
Column: srep06347-s2.xls-Table_S25-Unnamed_53
Caption: Supplementary InformationSupplementary Tables S2-S27

Genes (15): CDC6, E2F3, PSMA3, RMI1, PSMB4, PSMA5, PRC1, PSMD1, PSMD2, SKP1, PPP2R5D, PSMD9, HAUS2, PSMB7, PSMD5
Column: srep06347-s2.xls-Table_S25-Unnamed_54
Caption: Supplementary InformationSupplementary Tables S2-S27

Genes (14): PSMA6, PSMD2, PPP2R5E, PSMD10, PSMB8, CDC14B, PSMD7, HES1, PSMB5, PSMD3, CDC25A, PPP2R1A, PPARG, PSMA4
Column: srep06347-s2.xls-Table_S25-Unnamed_55
Caption: Supplementary InformationSupplementary Tables S2-S27

Genes (14): PSMB6, PRKACA, PSMD8, CDC25C, PSMB9, E2F1, USP1, NUP133, PSMD3, PSMA5, RAB1A, PSMA7, PSMD11, PSMD4
Column: srep06347-s2.xls-Table_S25-Unnamed_56
Caption: Supplementary InformationSupplementary Tables S2-S27

Genes (14): CCND1, PSMB7, PSMB1, PSMD5, CEP72, UBA52, PSMD4, PSMD9, BUB1, PSMD12, CENPN, PSMA6, PSMB10, WDR48
Column: srep06347-s2.xls-Table_S25-Unnamed_57
Caption: Supplementary InformationSupplementary Tables S2-S27

Genes (13): PSMD5, PSMD7, RFC2, PSMD10, PSMB2, PSMB8, PSMD13, CUL1, CEBPD, RCC2, PSMC1, CDK5RAP2, PSMA7
Column: srep06347-s2.xls-Table_S25-Unnamed_58
Caption: Supplementary InformationSupplementary Tables S2-S27

Genes (12): KNL1, PRKAR2B, PSMB1, PSMD8, BTRC, PSMC2, PSMB3, CDKN1B, PSMD11, PSMB9, PSME1, PSMD7
Column: srep06347-s2.xls-Table_S25-Unnamed_59
Caption: Supplementary InformationSupplementary Tables S2-S27

Genes (12): PSMB2, PSMD9, CPAP, PSMD12, PSMD8, NUP107, PSMC3, PSMB10, CDK2, PSME2, PSMF1, PSMB4
Column: srep06347-s2.xls-Table_S25-Unnamed_60
Caption: Supplementary InformationSupplementary Tables S2-S27

Genes (11): SPC25, PSMC1, PSMD6, PSMD13, PSMB3, RPS27A, MYOD1, PSMD10, PSMD9, PSMB5, PSMC4
Column: srep06347-s2.xls-Table_S25-Unnamed_61
Caption: Supplementary InformationSupplementary Tables S2-S27

Genes (12): PSMD10, HDAC1, TUBA4A, TAOK1, PSMD11, ANAPC1, PSMB6, PSMC2, PSMB4, CDC20, PSMC5, PSME1
Column: srep06347-s2.xls-Table_S25-Unnamed_62
Caption: Supplementary InformationSupplementary Tables S2-S27

Genes (10): PSME2, TAF1, PSMB5, PSMC3, TUBG1, RAD21, PSMD12, PSMB7, PSMC6, PSMD11
Column: srep06347-s2.xls-Table_S25-Unnamed_63
Caption: Supplementary InformationSupplementary Tables S2-S27

Genes (9): RANBP2, RPS27A, PSMB8, PSMB6, CDK6, PSMD13, PSMC4, PSMD1, PSMD12
Column: srep06347-s2.xls-Table_S25-Unnamed_64
Caption: Supplementary InformationSupplementary Tables S2-S27

Genes (11): PSMB9, PSMD13, CCND2, SKP2, PSME1, WEE1, PSMC5, PSMD2, PSMB7, RANGAP1, ANAPC1
Column: srep06347-s2.xls-Table_S25-Unnamed_65
Caption: Supplementary InformationSupplementary Tables S2-S27

Genes (9): RPS27, PSME2, XPO1, PSMB10, PSMB8, PSMD3, PSMC6, MAPK9, PSME1
Column: srep06347-s2.xls-Table_S25-Unnamed_66
Caption: Supplementary InformationSupplementary Tables S2-S27

Genes (9): PSMB9, RB1, PSMD1, PSMD4, MDM2, PSME2, CLIP1, PSMC1, YWHAE
Column: srep06347-s2.xls-Table_S25-Unnamed_67
Caption: Supplementary InformationSupplementary Tables S2-S27

Genes (9): SEC13, PSMB10, RPS27A, PSMD5, PSMD2, GSC, YWHAG, SKP1, PSMC2
Column: srep06347-s2.xls-Table_S25-Unnamed_68
Caption: Supplementary InformationSupplementary Tables S2-S27

Genes (9): ALMS1, AURKA, PSMC1, CENPK, PSMD3, SKP2, E2F4, PSMC3, PSMD7
Column: srep06347-s2.xls-Table_S25-Unnamed_69
Caption: Supplementary InformationSupplementary Tables S2-S27

Genes (7): PSMD8, CENPH, TUBA1A, PSMC2, PSMC4, PSMD4, SIRT1
Column: srep06347-s2.xls-Table_S25-Unnamed_70
Caption: Supplementary InformationSupplementary Tables S2-S27

Genes (8): CEP76, PSMC5, BUB1, PSMD5, AATF, PSMD9, PSMC3, UBA52
Column: srep06347-s2.xls-Table_S25-Unnamed_71
Caption: Supplementary InformationSupplementary Tables S2-S27

Genes (8): RB1, CDT1, BUB1B, PSMC6, PSMD10, CEP290, PSMC4, PSMD7
Column: srep06347-s2.xls-Table_S25-Unnamed_72
Caption: Supplementary InformationSupplementary Tables S2-S27

Genes (9): UBA52, MEF2C, MCM8, CEP63, PSMD11, AURKA, PSMD1, PSMC5, PSMD8
Column: srep06347-s2.xls-Table_S25-Unnamed_73
Caption: Supplementary InformationSupplementary Tables S2-S27

Genes (11): PSMD2, CEP70, PPP2R3B, BUB1B, XPO1, PSMF1, PSMC6, UBE2D1, CCNA2, PSMD9, PSMD12
Column: srep06347-s2.xls-Table_S25-Unnamed_74
Caption: Supplementary InformationSupplementary Tables S2-S27

Genes (10): MIS12, CCNA1, PSMD3, PSMD13, PSMD6, PSMD10, CEBPB, UBE2E1, PSMD1, OFD1
Column: srep06347-s2.xls-Table_S25-Unnamed_75
Caption: Supplementary InformationSupplementary Tables S2-S27

Genes (10): PSME1, PSMF1, CSF2, CDC23, CDC6, PSMD11, PSMD2, TUBGCP6, CENPM, PSMD4
Column: srep06347-s2.xls-Table_S25-Unnamed_76
Caption: Supplementary InformationSupplementary Tables S2-S27

Genes (8): NUP37, SSNA1, CDC16, PSMD3, PSMD6, PSMD12, PSME2, PSMD5
Column: srep06347-s2.xls-Table_S25-Unnamed_77
Caption: Supplementary InformationSupplementary Tables S2-S27

Genes (9): RPA1, PSMD13, DYNLL1, PSMD4, PSMD7, AURKB, CDC6, UBA52, CENPO
Column: srep06347-s2.xls-Table_S25-Unnamed_78
Caption: Supplementary InformationSupplementary Tables S2-S27

Genes (8): PSMD8, CCNA2, UBE2D1, RPA2, PSME1, PSMD5, CENPU, PTTG1
Column: srep06347-s2.xls-Table_S25-Unnamed_79
Caption: Supplementary InformationSupplementary Tables S2-S27

Genes (8): RPA3, NUP85, PSMF1, CCNA1, UBE2E1, PSME2, PSMD9, PSMD7
Column: srep06347-s2.xls-Table_S25-Unnamed_80
Caption: Supplementary InformationSupplementary Tables S2-S27

Genes (8): CUL1, CCNB1, PSMD8, RPS27A, PSMD10, POLD4, PSMD6, DSN1
Column: srep06347-s2.xls-Table_S25-Unnamed_81
Caption: Supplementary InformationSupplementary Tables S2-S27

Genes (7): PSMD11, PSMD9, CDC14A, RB1, CDC20, CENPT, CCNH
Column: srep06347-s2.xls-Table_S25-Unnamed_82
Caption: Supplementary InformationSupplementary Tables S2-S27

Genes (7): CDC23, PKMYT1, PSMD10, PSMD12, RFC2, B9D2, CDC27
Column: srep06347-s2.xls-Table_S25-Unnamed_83
Caption: Supplementary InformationSupplementary Tables S2-S27

Genes (6): NDEL1, RFC3, CCNB2, CDC16, PSMD13, PSMD11
Column: srep06347-s2.xls-Table_S25-Unnamed_84
Caption: Supplementary InformationSupplementary Tables S2-S27

Genes (7): CEP41, PSME1, PSMD12, RFC4, UBA52, SEH1L, CCNA2
Column: srep06347-s2.xls-Table_S25-Unnamed_85
Caption: Supplementary InformationSupplementary Tables S2-S27

Genes (7): KIF18A, PSMD13, RFC5, PSME2, CDT1, CEP135, CCNA1
Column: srep06347-s2.xls-Table_S25-Unnamed_86
Caption: Supplementary InformationSupplementary Tables S2-S27

Genes (7): SMC1A, RPA1, CDC7, POLD4, CEP57, CCNB1, PSME1
Column: srep06347-s2.xls-Table_S25-Unnamed_87
Caption: Supplementary InformationSupplementary Tables S2-S27

Genes (7): CKAP5, PSME2, RB1, BTRC, RPA2, NUF2, CDC45
Column: srep06347-s2.xls-Table_S25-Unnamed_88
Caption: Supplementary InformationSupplementary Tables S2-S27

Genes (7): MAD1L1, CDK1, BUB3, CCND1, MCM8, RB1, RPA3
Column: srep06347-s2.xls-Table_S25-Unnamed_89
Caption: Supplementary InformationSupplementary Tables S2-S27

Genes (7): RPA1, AURKB, RPS27A, CDC25A, KIF2B, RFC2, PSMF1
Column: srep06347-s2.xls-Table_S25-Unnamed_90
Caption: Supplementary InformationSupplementary Tables S2-S27

Genes (6): RFC3, CDC25B, PSMD6, RPA2, PTTG1, SMC3
Column: srep06347-s2.xls-Table_S25-Unnamed_91
Caption: Supplementary InformationSupplementary Tables S2-S27

Genes (6): RPA3, PSMF1, RFC4, CENPL, CDC6, CDC25C
Column: srep06347-s2.xls-Table_S25-Unnamed_92
Caption: Supplementary InformationSupplementary Tables S2-S27

Genes (5): UBA52, CDK1, ZW10, RFC5, RPS27A
Column: srep06347-s2.xls-Table_S25-Unnamed_93
Caption: Supplementary InformationSupplementary Tables S2-S27

Genes (5): RPA1, CDT1, BUB3, RRM2, PSMD6
Column: srep06347-s2.xls-Table_S25-Unnamed_94
Caption: Supplementary InformationSupplementary Tables S2-S27

Genes (5): CDC20, AURKB, DHFR, CDC45, RPA2
Column: srep06347-s2.xls-Table_S25-Unnamed_95
Caption: Supplementary InformationSupplementary Tables S2-S27

Paper: PMC4161965 (part 2 of 2)
